Paper: PMC13547140
Source: Rummagene, which extracts columns of genes from supplementary tables. Genes are given as human symbols even where the study used another organism, and not in the table's order.

Column: v1.xml-Table_3-Causative_Genes
Genes (5): ABCA1 APOB CYP27A1 LCAT MTTP
